Gene lists read by software from the paper's tables and supplementary files (Rummagene). Names were converted to human gene symbols, whatever the organism studied; row order is not kept.

Genes (270): ABCB1, ABCB11, ABCB5, ABCC9, ACTB, ADAM10, ADCYAP1, ADH1A, ADRA1B, AKT1, ALDH9A1, ALDOA, ANAPC1, ANXA1, ANXA2, AP2S1, APOE, APP, ARF6, ARL15, ARPC5L, ATP13A2, ATP9A, BAG6, BARD1, BDKRB2, BID, BIRC5, BLZF1, BRAF, BROX, C11orf52, C1D, CAB39, CACNB2, CARHSP1, CASC3, CASP7, CCKBR, CD24, CD274, CD47, CD59, CD63, CD81, CD82, CD9, CDC23, CDC42, CHEK2, CHMP2A, CHMP4B, CHMP6, CLIC1, CLTC, CP, CSTB, CTSB, CUL4A, CXCL13, CYC1, CYP11A1, CYP19A1, DCPS, DCT, DICER1, DIS3, DIS3L, DIS3L2, DMRT1, DOK1, DOK7, DPP4, DTX3L, DUSP1, EEF1A1, EGFR, EIF3I, ELK1, ENO1, ENPP1, EPCAM, ERBB2, EXOSC1, EXOSC10, EXOSC2, EXOSC3, EXOSC4, EXOSC5, EXOSC6, EXOSC7, EXOSC8, EXOSC9, FAH, FAM151A, FAM162A, FCGBP, FGF9, FGFR2, FGFR3, FIBP, FRS2, FTH1, FTL, FZD5, GAPDH, GATA4, GNG12, GNG7, GPBAR1, GSN, GSTP1, GTF2I, HBS1L, HDC, HDGF, HEXA, HGS, HLA-DQA1, HNRNPA2B1, HNRNPH1, HOXC6, HRNR, HSP90AA1, HSPA4, HSPA8, HTR7, ICAM1, IGF1R, IL1RAP, ITCH, ITGB1, ITGB7, IVL, KISS1R, KRAS, KRT14, LDHA, LGALS3BP, LRRC15, LRRC57, MAPK1, MAPK3, MEF2A, MFGE8, MPHOSPH6, MRPL15, MRPL21, MRPL4, MRPS30, MSN, MTDH, MTREX, MXRA8, MYO1D, MYOC, NANOG, NDFIP1, NEDD4, NEUROD1, NOC2L, NRAS, NRDE2, NT5E, NVL, PABPN1, PDCD6IP, PGLS, PGLYRP1, PIGR, PIK3R5, PKHD1, PKM, PKN2, PLCB4, POLR2K, POSTN, POU4F1, PRPF3, PSMC5, PSMD2, PTEN, RAB13, RAB27A, RAB27B, RAB5A, RAB5B, RAB5C, RAB7A, RANBP1, RBM10, RBM7, RHO, RHOF, RIPK1, RNPEP, RPL26L1, RPL28, RPS10, RPS13, RPS14, RPS15A, RPS16, RPS19, RPS27A, RPS28, RPS3A, RPS4X, RPS5, RPS8, RPS9, RRAS, S1PR2, SCPEP1, SDC1, SDC4, SDCBP, SDHA, SERPINA4, SERPINB3, SETX, SF3A2, SF3B4, SFN, SH3BGRL, SKIC2, SKIC3, SKIC8, SMPD3, SNCA, SNF8, SNRPA1, SRC, STAT3, STEAP3, TAC1, TENT4A, TENT4B, TGFB1, TGFBR1, THBS1, TIMD4, TLR4, TLR5, TMEM109, TMEM256, TP53, TPP2, TRIOBP, TRPC5, TSC2, TSG101, TUG1, TYR, UCHL1, UEVLD, USF1, VASN, VEGFA, VMO1, VPS37D, VPS4A, VPS4B, WDR74, YBX1, YWHAZ, ZCCHC7, ZCCHC8, ZFC3H1, ZG16B
Column: Table1.csv--x

Genes (9): BIRC5, CD24, CD274, EPCAM, LGALS3BP, POSTN, RAB27A, SERPINB3, SMPD3
Column: Table2.csv--mRNA

Genes (32): AR, CEBPB, CTCF, ELF1, EP300, ERG, ESR1, ETS1, FOS, FOSL2, FOXA1, FOXA2, GABPA, GATA2, HOXB13, IRF1, JUN, JUND, MAX, MYC, NRF1, POLR2A, RAD21, RELA, RUNX1, SMC3, SPI1, STAG1, STAT1, STAT3, USF1, USF2
Column: Table2.csv--TF

Genes (7): BIRC5, CD274, EPCAM, LGALS3BP, RAB27A, RAB27B, SMPD3
Column: Table3.csv--miRNA

Paper: PMC12185452
